Gene lists read by software from the paper's tables and supplementary files (Rummagene). Names were converted to human gene symbols, whatever the organism studied; row order is not kept.

Genes (2279): ATP2B1, CD84, MND1, ZFYVE16, APRT, SSB, PCBP4, RPGRIP1L, DDX20, ZNHIT6, ERRFI1, ATAD2, CHD8, SCIN, ZBTB43, ZNF614, BACC1, LDB1, FBXO11, CORO1A, NKTR, MTHFD2, CLTC, ZNF525, NIPBL, SDC1, ZZZ3, RHOT1, TMEM140, ZNF675, ZNF354B, CLDN5, SMG1, CCNT1, TDO2, ZNF33B, PLCH1, PTGIS, FOLR1, NOP58, RNF19A, MPHOSPH9, ABCD3, HNRNPA3, TAF1D, RBP2, RMP64, EFR3B, TRAPPC8, SEMA3B, PTPN12, CD163, RBBP8, RAB1B, OTUB1, PIK3CB, STK38L, PGGT1B, GOLGA4, SAMD9, CHD7, ANLN, IL6ST, COPB2, NFE2L2, PHF1, MVB12A, ICAM3, TPSD1, EIF1AX, SMC3, CFHR1, UGDH, TREM2, ARHGEF38, LRPPRC, DDX10, BCCIP, CD52, ZNF440, ACE, TAF1C, ANKIB1, OSBPL11, SDC3, SRP54, RNF26, USP8, PLCD1, TLR1, POLR2L, ERI1, AKAP6, ZBTB45, PRPF18, ECRG4, SH3GLB1, ST6GALNAC2, CFAP69, APC, PSTPIP2, CLEC3B, HSPD1, DLG2, BDP1, CASP3, CASK, NFKBIZ, PTPN11, ZNF480, INTS12, ZNF567, EXOC1, VAMP7, EPS15, TMEM205, PKIG, RBM41, CASP12, F13A1, MKI67, ALAS2, ST6GALNAC6, GBE1, TFCP2L1, ZNF426, CCNH, POLR2F, POLR2G, ZBTB35, SPTY2D1, CASP4, ARF5, PELI1, PTPRC, SHISA3, ADAMTS3, PTPN2, SELENOM, ARID4A, INMT, ADGRL4, CLIC3, NCKAP1, SSX2IP, CAPN7, SRSF4, OGFRL1, WFS1, BIRC3, ZFP62, GTPBP4, PPP1R11, CYP51A1, ANKRD36B, STRN, NCR3LG1, ZBTB33, NUDT14, REP15, PAXBP1, VIRMA, STAG2, ZNF91, MSANTD4, MFN1, ZNF385D, CNOT2, TAOK3, FGD4, STIL, CLIP1, NLRP3, CEP120, TBC1D30, IRAK3, FREM2, HID1, COPZ2, LRIF1, PLA2G4C, SLC39A13, SPICE1, GRAMD2B, SCAMP2, MIF, ELOVL7, PPP1R14A, FAM91A1, CWF19L2, MRPL11, CEP350, XRN1, H1-10, H1-2, MMP1, EGFL7, ADRB1, KIF18A, ATF6B, BACH1, IL1R2, PLEKHJ1, PGLS, SDE2, C15orf61, PRUNE1, C9orf72, TASP1, ST3GAL4, CLOCK, RBBP6, NGDN, MDM2, MGST3, BMX, LUC7L3, CPAP, SUZ12, FGF7, GPR157, TMEM216, TBK1, SLC75A1, DENND4A, ARHGEF25, WFDC1, ACOT1, DYNC2H1, ADAM10, EPC2, H4C6, UTP14A, TOP2A, ELF2, ZNF487, FAXDC2, CNTRL, COPE, VEZT, DOCK5, SPARCL1, ROCK1, FGD6, TMEM256, ZNF841, HERC1, ZNF57, KRAS, ELOVL1, COX4I2, ORAI3, ZNF507, STAM2, DDX42, ZRANB3, CNOT1, ERCC6L2, FHL5, CHUK, C5, MMRN2, HIF3A, AOC3, SMC6, SEMA3A, TSNAX, ERV3-1, SLC29A1, ACOT4, S100A16, KANK3, ARHGAP42, HSPA12B, KIF5B, ZNF189, ID1, IRAK4, SRP72, CORO2B, NCAPG, DCAF6, TRMT112, FAM133B, CPD, ERCC5, NRSN2, TAF1, UBXN7, TLR2, CFH, BTBD8, KPNA3, IQCB1, FNDC3A, ZNF43, IFNGR1, DPP4, ABCE1, SLC41A2, AHCYL1, ATOSA, PDE4D, PTCD3, TMEM125, DDX60L, CEP83, DNM1L, RPS5, SMARCD2, DICER1, MYO9A, ITSN2, DNASE2, CD274, PRP4K, PHF6, S100A4, AFF4, SLC25A11, SLC15A3, RASEF, SPOPL, IARS1, POLK, KIF2A, ZNF782, USP32, MACF1, SOD2, DSG2, PDGFA, TPX2, MGA, HELZ, VSIG2, TRAK2, DSC2, PPP4R3B, COMMD6, ARMC7, IKZF5, MACC1, HACD3, GCLC, SMARCA1, ACAT2, WTAP, TNFAIP3, ACOT2, NUCLEOLIN, RTL8A, HSPA4, FRS2, PEMT, ZNF37A, AHCTF1, PNISR, POLR2B, SCEL, USP9X, RSL1D1, ECD, USP37, ZNG1E, ZNF808, SCN9A, GPR108, TM7SF2, TCF21, CCDC186, PPWD1, SHARPIN, RSRC2, PKN2, EIF3A, UPF3B, PTPRCAP, DOK2, G6PC3, SENP5, ROMO1, CAMK2N1, ZNF146, VCAN, TASOR2, ZMYM2, FAM184A, GABPB1, MET, CCNL1, ZNF510, MTRF1L, GPS1, CCT5, MLH3, GOLGA5, AP3B1, CERS4, FMR1, BST2, IDE, ZNF441, FGFR4, SYCP2, MYSM1, OSMR, CASKIN2, NOC3L, PLAAT4, ZBTB41, CDKN2AIP, FAP, LRRCC1, NEDD4, UQCC2, INTS13, SYNCRIP, GPATCH11, CALD1, SAMSN1, NR1D2, ICE1, CEMIP2, GPR146, ADCY4, LSP1, UGP2, TMEM119, KNSTRN, EIF5B, LTN1, BTBD16, PDGFRA, ZNF638, SYNE2, KIF11, TYROBP, IL2RA, ZNF845, SMAD6, UBXN2B, PCDHB3, PLAC9, MAPK10, FBXW7, DDX46, CPNE2, PLEKHA5, EEA1, TARS1, VPS13A, HNRNPH1, MRPL34, ITPRID2, GOLIM4, TNFSF13, USP38, ZNF770, THOC1, ZFPL1, HNRNPR, B3GNT5, HDX, KIAA0586, H3C4, PARP8, IDH1, CDC40, MNS1, HOOK1, GALNT13, TAF4B, PPM1B, INSYN1, PTPN13, NIN, JAM2, CIMAP1B, ZNF106, CCSER1, ZNF35, CCNE2, DEK, RAB11B, IFI6, TBC1D15, UBR3, TRIM2, SETX, ACSL3, GRK3, KMT2C, SCAPER, DOP1A, NDUFB7, GDPD3, ST8SIA6, SLC22A17, PON1, CCDC14, TMA7, COBLL1, STX19, ATP11B, NBAS, NCOA1, ASPH, USF3, RIOK3, HEATR5B, NMUR1, LBH, SMAD7, CHD6, PTPA, ZFC3H1, KRIT1, DCTN3, RB1, AKAP12, TBX2, DNAJC13, PSME4, RNF6, RCE1, WWP1, TCP1, PDGFB, ZBTB21, TMEM120A, NRDC, SCARB1, AKAP13, XRCC5, JAK2, NME3, CANX, SLC16A1, PLCB4, MFNG, PHTF2, CCPG1, CNST, FLYWCH2, ADGRF5, NUSAP1, NBPF8, FKBP14, SACM1L, VAT1, TMEM179B, RFX7, VMO1, YIF1A, NCOA7, VPS35, IPO5, ARAP2, CENPN, PEBP1, L3MBTL3, NRROS, TRAPPC5, IQGAP1, WDHD1, RNF20, PCNX1, MLF1, PCDHB2, ACBD3, ZNF280C, IFT74, GEN1, GFM1, RSL24D1, SEMA5A, PKN1, MTM1, BCAT1, GNPTAB, TOP2B, MMRN1, PRKDC, DNTTIP2, ADAM9, EED, PRPSAP1, SF3A3, HIBCH, TRIM33, PJA2, CIP2A, COPB1, SULT2B1, PHKB, RAP1GDS1, HMGCS1, FAM171B, AHI1, PTER, CERT1, PUM3, SQLE, TFEC, PXMP4, CA1, PIK3CG, CEP290, METTL14, ACO1, CDC6, DEPP1, STXBP3, DOCK11, SOS2, ARHGAP21, NAE1, SPTLC1, IL1RAP, RAB27B, CUL2, CKAP5, TEC, PSMD5, SLC38A5, CAMSAP2, NCOA3, EIF3J, SWAP70, UTP23, CTTNBP2NL, R3HCC1L, LRRTM4, MTUS1, ZNF682, ZNF184, TRPM7, PSMD12, TBC1D23, CNPPD1, SYF2, ZNF24, CDK1, LSM3, DMD, AGER, TTC3, IVNS1ABP, FXYD6, KNL1, PDLIM2, SIPA1L1, IQGAP2, CDC34, TOGARAM1, TIPARP, ABCA6, CCDC66, CCNT2, SREK1IP1, JMJD1C, PSMC6, PLEKHG1, WDR26, ZNF468, ZBTB38, TTC21B, CST6, RBM27, LRBA, LCP1, MFAP3, GOPC, RTF1, FCHO2, H4C2, FEZ1, SENP1, TNIP3, ABHD6, GUF1, SLC6A14, ZNF254, TAB2, BRD10, HMGCR, RANBP2, DZIP3, LPCAT4, KTN1, NT5C2, ZNF350, COX5B, HMMR, SMC1A, LAMB1, ERBB4, CHD2, SRGAP1, SEC24D, COG5, H2AC15, TMEM160, VPS28, RTL8C, RPS6KA3, ZNF10, KPNA2, SSH3, PEF1, CAVIN3, FAM111B, ARIH1, VANGL2, TWF1, PLA2G4A, FBXO30, TAF2, CDK17, ANKRD12, THUMPD3, CLINT1, MAPK6, ADIRF, ZC3H13, GAPVD1, ZNF160, EIF2AK4, PPIP5K2, LACC1, SLC35E2B, NOSTRIN, RO60, TOR1AIP2, PDCD4, DENND4C, NAPG, MRPL43, FMO5, CNR1, C12orf75, PHF3, COA3, STPG1, KDM7A, RXRG, EIF2AK3, PI15, CWC27, ECPAS, ABHD14A, ERO1B, ATP2C1, PIP5K1B, HDAC2, RASA1, CUL1, STAG1, RLF, LYST, TLK1, UFL1, SPDL1, ARHGAP11A, CNNM3, APH1A, NBPF10, C11orf68, CHORDC1, KIF27, H2AC8, MORF4L2, SPIRE1, DPYD, DCTN4, KRR1, GRAPL, SLC4A7, MYO5A, PLRG1, TBL1XR1, H2AC19, WBP4, PSENEN, FZD1, ETFDH, AMD1, RAPGEF5, BMP4, CENPU, ZC3H12C, TMEM222, RBAK, KDELR1, KBTBD2, EFNA4, BBOF1, RRM2B, CD3D, NUP88, MINDY1, OSBPL9, ODR4, USP7, NUDCD1, WRN, NFAT5, MAK16, RPLP2, SOS1, SMARCA5, BECN1, CCM2L, GDAP2, SPAG9, ITGB6, PRELID1, KIAA0232, LMAN1, AHCYL2, PDE1A, CSPP1, LDHB, DIAPH2, VPS51, RICTOR, REL, ZNF322, BAZ1A, CRYBG3, NDUFA8, ZNF253, KIF21A, CHCHD2, FSCN1, LSM2, MAP3K20, ZNF141, SLMAP, RNF167, FEM1C, SYNE1, RALGPS2, NCOA2, THUMPD1, FAM177A1, SERTM1, ACSS3, ZNF12, PSMB9, ZFAND5, KDM5A, TIMM22, ATAD2B, POGLUT1, MPDZ, CCDC18, TMTC3, CHEK1, ANKHD1, LARP1B, ACAT1, LSG1, USP34, HNRNPU, TIMP4, ZKSCAN8, RABGAP1, RHOG, DMXL1, MASTL, MRC1, ARPC4, MAP3K2, IFI16, FMNL2, HINT2, WAC, GCNA, ITPR2, SLC36A4, GNAI3, BRWD1, RPAP3, PIN1, GNL3, ZNF302, PEX10, JUND, NDUFV1, FNDC3B, KDM4C, MMP8, ZNF700, ELF1, POLR3B, IFI27, ADSS2, ZNF347, MGST2, BLZF1, PGM2, PARP14, TANC2, DPP7, UBR5, CTNNA1, CFAP44, TOPORS, ARID5B, USP47, ZC3H11A, TECR, NDUFB11, AGPAT1, EIF4A3, ANXA1, CCDC43, SON, RBPJ, FBXO28, ZNF721, ABCB7, TIGAR, SLC25A32, WDR36, GZMK, ANKRD36, YME1L1, KDM3A, RECQL, SULF1, ATG4A, WBP1, RCHY1, ZNF799, ODF2L, CYBB, C6orf62, BANK1, MPPE1, TTN, NOLC1, CMTM7, CAVIN1, AAAS, LZTFL1, PSMD14, FCER1A, GAS6, MAP3K13, E2F6, LAMTOR1, CYSTM1, PUS10, VEPH1, NECAB1, NDUFS1, APOC1, GTF2H1, ITGB1, RPS7, TOM1L1, ATP8B1, BIRC6, DDX1, MYO1B, SFMBT1, KMT2E, PALS1, TTC39B, EVI5, ELL2, CLDN10, NR2F2, ZHX1, ISLR, ESCO2, VPS8, ACACA, MYRF, ITGA3, TEX261, NLN, ARID4B, FNBP1L, CUTA, HNRNPA1L2, GSPT1, RARRES2, CEP170, UBE4A, DOCK9, PHPT1, RIPK2, FIG4, ZNF471, SUCO, COPS2, UAP1, RNF5, LGALS8, TTC17, SLC16A7, RUFY3, AZI2, PTPRK, ATF6, BRCA2, MGAT3, MYO5C, DHX9, ZNF107, UNC13D, NPAT, ERO1A, FAM174A, G2E3, MAP3K4, UBR2, BOD1L1, PLS1, RAB35, CEP135, CCDC171, NRN1, DNAJC2, ERGIC2, ZRANB2, FRYL, RGPD1, CD96, CLHC1, FSTL1, NRIP1, PUS7L, NAV3, DDX3X, MBD4, LTBP3, HLX, YES1, C7, NDUFS7, TAF7, SLC61A1, DCLRE1A, ATR, CC2D2A, DCLK1, RAB11FIP2, DIS3, CXADR, PIKFYVE, EHBP1, PLIN2, PRKD3, SPRTN, CHMP2B, TRNT1, DPH3, HDHD3, SREK1, SPAG1, USPL1, CLIC2, RASAL2, PNN, CNTLN, NBEA, SNX25, ANKRD26, TPSAB1, MTHFD2L, STARD4, MVB12B, TMEM144, ZNF451, GPM6A, SLU7, IFT88, MMUT, CCDC59, COXFA4, PDZK1IP1, CBX7, ATP8B4, FKBP5, SRFBP1, OSBP, ZNF701, FERMT2, RABGAP1L, FAM162B, PSMD1, RIOK1, ABRAXAS2, MMP28, SESTD1, LRRC32, IL32, LYSMD3, ME2, NLGN1, WBP2, EMC6, RABAC1, PHB2, PIK3C3, MIOS, GCFC2, C11orf71, FXYD3, NEXN, ITGAL, CFAP221, TDP2, PLA2G5, TLE5, ZBTB4, VRK2, GPATCH2, UTP15, SDR16C5, HOXA4, ANKRD22, ERBIN, TUT7, TFPI, HSPA5, EDF1, RBM39, ZNF83, NUP155, IFI35, ALDH3B1, USP16, MYOZ1, METTL26, SPOCK2, GPER1, H4C5, ITSN1, FLRT3, YPEL3, ATP5MJ, NUP58, ZRANB1, SULT1A2, ZC3H15, TUBG2, PHLDB2, DCPH1, ZNF84, STRBP, SNX4, NF1, SYT17, TMEM98, WDR3, CRYL1, TMEM80, MECOM, WAPL, ZNF286A, PKDCC, HES1, PRMT9, RNMT, EHF, BICC1, STK26, PPP1CA, EPRS1, IL13RA2, LRRN4, CAPG, NMRAL1, FNIP1, AKAP11, KLK11, PPP1R9A, SF3B1, ZNF594, CTSF, CAPRIN2, CDADC1, AKR1E2, PITPNB, RIC1, TMEM176A, SCN1A, GGTLC1, RDX, ITGB7, TMUB2, CEP128, HAT1, NME4, THAP7, RIT1, BIRC2, VEGFB, DAG1, COX6B1, ZUP1, NDUFB10, RSF1, DDX21, GSTP1, GNA14, SNX2, DNAJC21, AGTRAP, TACC2, TXNRD1, TES, ZNF615, DPP6, NCBP1, FAM204A, RAB3IP, KLHL8, JMY, NOL8, DOCK10, GZMB, USP53, UBA7, C6orf136, ZNF570, LTBP2, H2AC21, CAST, UTP11, NR2F6, DNA2, CALM3, LY86, DNAJA1, EIF3M, PALB2, SULT1B1, MYOF, UCK1, ATP7A, STAT4, CALU, ZNF670, GRAMD1C, SLC30A9, GDI2, FAM167A, IRF2BP2, DHX15, NAMPT, DENND2A, RNF133, GNL2, ZEB1, ELP1, WASHC4, C12orf57, MON2, KIAA0825, PHIP, OTUD4, MPP7, SEC23A, TRIR, NAA50, OPA1, SACS, FAM135A, ATP6V0B, DYNLL1, PKHD1L1, VPS13C, ADAM17, DNAJC28, MAN1C1, KDM5B, IFITM2, ATRX, MAP9, RASL12, PLSCR3, SLC39A10, HOXA5, GPHRA, FRK, HNRNPH3, GOLM1, IL1R1, DIPK1B, XRCC4, SNW1, GFPT1, CYP27A1, GPRIN2, PARP12, PTMS, HOOK3, DHX36, DLD, TMEM53, NYNRIN, BAZ2B, NOP10, WDR48, OTUD6B, PPP2CA, PRELP, PRR5L, KANSL1L, AK1, FAM167B, ZNF737, ATG2B, SMC4, LSM4, PDS5A, SP100, BZW1, ATP5ME, ARFGAP3, MATR3, VPS54, RYBP, FRS3, HIF1A, HHIP, SHPRH, LPAR3, USP1, EPS8, LRRC39, PDS5B, LTV1, ELOVL2, AP4M1, SH2D3C, ZNF92, NOS1, FERRY3, SLC10A5, IPO11, ANK2, H4C12, RAB3GAP2, NUP107, ARID2, ZMYND11, MIS18BP1, NENF, MAPK3, PLK4, NUFIP1, TRIP12, KMT5B, ZNF654, ZNF432, ZNF14, KAT6A, ANKRD36C, ALG11, EFR3A, TEX10, IFRD1, ATP6V1D, ZNF148, SBNO1, FILIP1L, CPSF3, INTS6, WDR75, STT3B, DNAJC3, ASCC3, H2BC9, ORAI1, ZNF660, SECTM1, RNF182, SCAMP3, IPO8, ACOT8, FANCI, EPB41L3, MYG1, NDUFB4, P4HA1, METTL23, SPDYA, ZNF326, POLR3C, LY6E, POLR2J3, KDM6A, RGL2, ZNF644, HSP90B1, ITM2A, ZNF791, EIF2AK2, FBXO5, NARS1, CCT2, TRIP11, HAX1, JAK1, EFCC1, BLTP3B, ARFGEF1, DHX58, TMEM263, SPAG5, RIOK2, INTS7, LIG4, ITGAV, DHX29, HOXA6, CSDE1, ZNF33A, PTPRD, CDPF1, IL2RB, ALCAM, CCDC146, NTAN1, SLC38A2, CFD, ATP8A1, RAB1A, MANBAL, WDR47, ACADL, CCDC25, SLA, NFXL1, SLC1A3, ZNF354A, EIF5, S100A3, SCAF11, RAB8B, NAA25, CTSW, NAA35, AJUBA, USP13, HLTF, RP2, TRAPPC1, CACNG4, PDE4DIP, NBN, MAP1B, FAM151B, PRPF38B, ANO5, PIGA, TSPAN18, ABCC9, ATP11C, NOAZFP, SMARCAD1, NHERF2, CEP112, LARS1, BTG3, SOX7, GPBP1, PRAG1, CLN3, CPLANE1, TMF1, B3GAT3, CEP192, POLD3, TMEM218, SUPT16H, VKORC1, HOXA2, KLHL2, ANGPTL1, PDK2, SEC63, PIGU, TMEM141, PON2, PPFIA1, ZNF140, KLHL4, CDC5L, AJAP1, NDUFA2, BAZ1B, IL18RAP, TMEM109, MFAP4, ARHGAP15, ZNF358, KIN, TYW3, ZNF267, CST7, BRCC3, AGPS, ARCN1, ANP32E, TMEM204, ADAMTS9, ZCCHC12, RPS21, MTERF2, CTDSPL2, BPGM, TRIM44, ANGPT2, CD2AP, VNN1, G3BP2, SAR1B, FMN1, SOCS4, SELENOW, RPGR, CD109, PHF14, HIVEP1, FOXF1, PNRC2, GCC2, ZNF292, KIF15, ELOB, GOLGB1, PLOD2, SKIL, BCAM, GMPS, TIE1, GGNBP2, CARHSP1, ATRAID, ITCH, WDR83OS, PIBF1, NBEAL1, LRP10, FIBIN, SOSTDC1, IPCEF1, DHX32, RESF1, HLA-DMA, ICE2, CCDC88A, KYNU, CENPC, EDRF1, SNX13, TRMT6, BRWD3, CEP55, DOCK7, ENTREP1, PUS3, ATP6V1F, VPS45, PNPLA8, ABHD17A, FMOD, RAB27A, TBX4, UPK3B, TNIK, STXBP4, PMPCB, ESCO1, AGL, UTRN, PTRHD1, APBB3, NDUFA7, IPO7, ACSL1, LFNG, ZFAND1, FOXP2, NCOR1, PBDC1, HOXB2, FAM89B, NCOA4, ARFGEF2, DLGAP5, UGGT2, COMMD3, HSD11B2, FAM13A, H3C11, CDK5, NASP, RLIM, STARD10, ABL2, SYAP1, MIS12, TSPYL2, ROS1, CFAP97, ESF1, GNLY, REV1, RSRC1, RNH1, HBS1L, ARMC8, REV3L, PDIA3, BCLAF1, LRP4, MAPRE1, N4BP2, H4C3, MYCBP2, LCA5, GAPT, CENPF, PKP2, CCNC, TMEM229B, FARSB, PYROXD1, IDI1, SRPK1, DCAKD, ZNF780B, ATM, ZNF75A, PRRC2C, RPS6KA6, ELAPOR2, MRPS18A, CKAP2, ZNF518B, DMAC2, LAMA2, UTP20, DARS1, DDX47, ADGRV1, PLLP, HIPK3, LRRC8B, MSH6, NAP1L1, RAPGEF2, PRPF40A, FXR1, C1orf198, CCL5, GNG7, CFTR, SLC38A1, YIPF3, ACADM, HCFC2, BMAL2, CTNNB1, SDCBP, PAXX, ASH1L, RAB25, RAB18, KNTC1, TAB3, CD82, C21orf91, WDR19, EXOSC9, METAP2, CSGALNACT2, PPP2R3A, CDC27, COX8A, MTF2, VPS25, MCCC1, H2BC5, TBC1D24, WDR43, RB1CC1, F8A2, TGS1, DMXL2, ZNF136, ROBO4, KLHDC3, AKAP5, NUFIP2, DOCK6, QSER1, KIF13B, ATP6V1C1, CCDC141, TNPO1, RPL36A-HNRNPH2, PRKAR2B, EIF4G2, FNIP2, ATP5PF, BCKDHA, ZNF470, MALT1, BBX, KLHL15, ZNF121, RABGEF1, TSHZ2, PGM3, EEIG2, GALNT7, TRIO, ELOVL6, AKAP9, ZNF486, USP15, LYRM9, LYRM2, NSF, UTP3, RABL3, KIF23, MKNK2, ARHGAP18, SPINT2, XRN2, HECTD1, H2AC16, FBXO38, AQR, SEL1L, CLDN11, ARK2N, NBPF9, DEXI, TMEM87A, CYB561A3, MRPL21, API5, MDK, YTHDC1, MIER3, TMEM25, IFNAR1, NUP205, TNFRSF14, EIF2A, CCP110, SF3B5, KMO, RAMP2, TSLIG3A, FAT1, UBL7, VPS72, NMD3, NXN, CHD1, EHD3, HIGD1B, HNRNPA2B1, SIRT1, UPF2, SSR1, PHF20L1, CRIP1, DBF4, VAMP2, TXNDC9, BMS1, RAPGEF6, ZNG1A, LRRC40, LTC4S, H4C13, DMAC1, RASA2, PAPOLA, KIF20A, MFAP1, ACSM3, ICAM2, ZNF117, EPHA4, PHF20, CDC42BPA, TMEM258, H3C10, PWP1, CPNE3, SIGIRR, DNAJC10, ALYREF, HNRNPA1, FAR1, AASS, IFT57, TMEM138, CPAMD8, SHLD2, PEX39, RIF1, CCDC102B, AGRN, SEC62, BROX, ZNF718, DNAL4, CEBPZ, EML4, NFX1, FBN1, SGK3, NDUFAB1, NDUFA3, NSUN6, RSPRY1, ZNF442, NKAPD1, DLL4, PRELID3B, SGMS2, CCDC93, TLR4, H2AC6, TXLNG, GSTM5, ADK, ZNF260, GRAMD2A, CAND1, ZNF100, IL1A, ZNF143, EIF4B, SLC5A1, EMD, KPNB1, GPR171, SRSF10, EDEM3, STK33, ZNF277, CENPE, ASPM, LSMEM1, LGR5, TAF1B, PLS3, YTHDF3, PUM2, ANKRD17, PPP1R12A, TAOK1, ALPL, ATP5MK, LCOR, NUP153, FXYD1, PAPOLG, THOC2, RASGEF1B, EXPH5, SLC25A13, ING4, SOX17, AGR2, HEY2, ARL2, SUCLA2, ROCK2, ZNF708, KLHL24, ANK3, ANO1, ZNF724, SNX12, DLG1, ECT2, MED23, SYTL2, CATSPERB, MPDU1, MAN1A2, CDKL5, CFLAR, ALKBH2, CUL3, DSEL, RAC2, MINDY4, MIA3, ADD3, FNBP4, UBR1, GRAP, PCF11, CFI, YOD1, MAL, SENP6, ZNF493, KPNA1, SDCCAG8, HEY1, TRPS1, CYLD, EIF2S1, ERC1, KPNA4, ZFX, SCML1, GPSM2, BNIP2, PPP6R3, CRNKL1, KIF20B, ZDBF2, PIGQ, PDGFD, SSTR1, PPIL4, TBCB, MTMR2, EID3, PPP2R3C, TRIB2, PFDN5, KIF16B, SMC5, POLA1, SECISBP2L, MAN2A1, PSMD6, MLLT3, TRAPPC6A, PIGZ, SNRPC, ATP6V1A, PLAA, VPS26A, CCDC47, PLCB1, MCM8, SLK, COPS4, FBXO48, COPA, SERBP1, VPS41, ZBTB11, TPR, PCM1, TET2, RFX3, HSPH1, DNAJB14, FAM13B, BLOC1S1, DNAJC7, MTDH, ERCC6, MYO6, SNX10, LST1, RARS1, DDX5, MS4A15, PRR14L, AOX1, GATA2, PTGDS, WNK3, CAPRIN1, TTLL7, RAI14, ADAM28, ANKRD50, CEP97, SHOC2, ACE2, CILP, ZNF334, PDE6D, TAX1BP3, SKIC3, ARHGEF12, HSDL2, RBM25, MAP7D3, RRAS, PRPF39, SAMD9L, ZSWIM1, TGFBR1, DRC9, HMGB1, COQ10B, RFC1, STYXL1, GLMP, CHCHD1, PSD3, SEC31A, PRC1, ZNF844, FASTKD2, SMC2, NEDD8, MIF4GD, XRCC1, SPART, MTREX, POSTN, PRDX5, SULT1A1, GDF10, PBRM1, TNKS2, NEMF, PIK3CA, CEP70, HSPA13, CRIP2, DCUN1D3, TSPAN7, BTAF1, RAD50, CWC22, TANK, COMT, ERI2, TMEM39B, C3orf52, DMTF1, BLTP1, BABAM1, PTBP2, CYTIP, LAMC1, SHTN1, MAP3K7, ZNRD2, CREBRF, CCT6A, SCN4B, USP21, MCM6, GYPC, CYGB, ZNF761, VPS13B, ZNF266, SCYL2, HOXA7, MPHOSPH10, CDKN2A, RSPO3, PRAF2, FBXO34, NCBP2, MOSPD2, POLR2E, HSP90AA1, NKG7, MBNL2, INVS, ST6GALNAC5, CEP152, NDUFA11, TP53BP2, GALNT1, DDX18, HSD17B4, IREB2, CSE1L, SCARA3, TCEA2, TOPBP1, CHML, GPR75, TBC1D8B, RPP21, TMEM178A, ITIH5, WDR17, H2AC20, USO1, SRBD1, CTR9, ECHDC1, ZNF165, MRI1, BLOC1S6, MAOA, TSLIG3C, CDIPT, EZH2, HSP90AB1, DGKH, TRMT10C, NSD3, PGM2L1, RHBDD2, ZC3H7A, PPP4R1, LTBP4, RAD21, FAR2, DXO, CADPS2, TIMM17B, ACP6, VMA22, NAA15, FBXO32, MED13, RRM1, OSBPL8, ZNF616, TFRC, HEATR1, PRORP, IMPA1, TOP1, C1GALT1, POLDIP3, ACSL4, PFKFB2, IGF1, ENOX2, PRKAA1, CHTF8, PDZD8, BNIP3L, HBP1, PPIG, ST6GALNAC3, USP24, TPP2, SMU1, MBNL1, AMY2B, CHD9, PSMC1, ARHGAP12, ATP13A3, SRSF11, PPP4R2, GIGYF2, TRIL, SETD2, RACGAP1, CIRSR, FBXL5, DDX52, ZNF429, LIMA1, U2SURP, MCTP1, TAX1BP1, ZBTB1, CHM, EXOC4, SLTM, IWS1, IBTK, HDDC3, ME1, H3C7, NUCB2, FILIP1, MKLN1, GALNT3, PTCH1, TM9SF3, WNT7A, OFD1, VPS50, LARP4, CA4, HIGD2A, USP27X, ACADSB, MTMR6, LRRTM2, TCEA1, OXR1, GTF3C3, MANEA, CEP295, TMEM130, ZNF28, UBA6, PCBD1, FRMD4B, LMO7, ARL5B, PATJ, NBL1, NSRP1, ECI1, KRTCAP2, COX7A1, BRIP1, TSR1, ALDH1L2, WDFY3, BLM, PHAX, CCL20, HSPA9, ZNF518A, RABEP1, DST, PHEX, FER, DHRS1, ACAP2, USP25, GALNT15, GNG11, PCED1B, CEP57, ADGRA2, PIK3C2A, SLC4A1AP, NTNG1, ANKRD28, PARP4, ZNF431, TSPAN4, GAS2L3, COQ4, NR1H2, METAP1, PPT2, SLC7A2, SGCA, WASHC5, EIF2S2, SCFD1, RNF217, TMEM147, UGGT1, TSPAN9, ITLN2, PIK3R1, SLC7A11, RORA, PKNOX2, COIL, TNNC1, NEDD1, RANBP6, APOBEC3C, CCSER2, SMCHD1, ALMS1, ARL13B, ACP3, C19orf33, RAMP3
Column: Table_2.XLSX-IPAH-Table_S2D_2514_DEGs_detected_from_IPAH

Genes (10): TOPBP1, CUL1, CUL2, ACE, CUL3, EGFL7, EIF2AK2, DHX15, CDC5L, DLL4
Column: Table_1.XLSX-Sheet1-Table_S1_Primer_sequence_for_ten_candidate_genes
Caption: candidate genes (EIF2AK2, TOPBP1, CDC5L, DHX15, CUL1–3, DLL4, EGFL7, and ACE) are listed in **Supplementary Table 1**  Primer sequences for ten candidate genes  Click here for additional data file

Paper: PMC8319719 (part 2 of 2)
